Paper: PMC8040875
Source: Rummagene, which extracts columns of genes from supplementary tables. Genes are given as human symbols even where the study used another organism, and not in the table's order.

Column: jcav12p2921.nxml--GENES
Caption: (Table **2**)  Expression of 19 mRNAs in melanomamRNADTLSHCBP1KPNA2DLGAP5KIAA0101CEP55HMMRNDC80RRM2EZH2KIF23KIF20APBKPTTG1TPX2NCAPGCKS2MMP9CD44
Genes (19): CD44, CEP55, CKS2, DLGAP5, DTL, EZH2, HMMR, KIF20A, KIF23, KPNA2, MMP9, NCAPG, NDC80, PBK, PCLAF, PTTG1, RRM2, SHCBP1, TPX2
